Paper: PMC11161964
Gene lists read by software from the paper's tables and supplementary files (Rummagene). Names were converted to human gene symbols, whatever the organism studied; row order is not kept.

Column: 13229_2024_599_MOESM1_ESM.xlsx-Magma_genes-Motor; 13229_2024_599_MOESM1_ESM.xlsx-Magma_genes-Unnamed_9
Genes (129): ABCA12, ADAMTS14, ADAMTS17, ADPRH, AGR3, AJUBA, ANKRD42, ARHGAP24, ATAD3A, ATAD3B, BAALC, BEAN1, BICC1, BLOC1S6, C20orf141, C9orf72, CCDC68, CD22, CELF4, CHCHD3, CHODL, CMYA5, CNGB3, COX16, CST4, CX3CR1, CYP2U1, DBR1, DMPK, ELOF1, EPHX1, F13B, FHIT, FSIP1, FZD6, GAL3ST1, GNG7, GNRH1, GPLD1, HSD17B4, IL31RA, INIP, ITPR3, KCNH5, KIFC1, KLK2, LIMD2, MCOLN3, MEF2D, MFAP4, MIEF2, MLST8, MMADHC, MORN1, MYO1D, NAIF1, NAV2, NDNF, NDUFS4, NEGR1, NEUROD2, OR2L5, OR6X1, OSBPL9, P2RY13, PDE6B, PDPN, PHB2, PIEZO2, PLCD3, POU2F3, PPP1R12B, PPP1R7, PRDM1, PRSS57, PTER, PTPRF, PURG, PYGL, RBM44, RCN3, RIDA, RLN2, RPL37, RSRC1, RUBCNL, SAMD8, SGSM1, SH3BP5, SH3PXD2B, SIAH2, SLC25A25, SLC27A5, SLC33A1, SLC35G1, SLC4A10, SLC5A1, SORBS2, SOX13, SPINK5, STK35, STMN3, SUCLG2, SVIL, SVOPL, TANK, TCF7L2, TEKT5, TERB1, THUMPD3, TMEM130, TRIM36, TSACC, TSPAN9, VEZF1, VPS13D, VPS28, XRN2, ZBTB41, ZBTB9, ZFP69B, ZNF320, ZNF324, ZNF347, ZNF416, ZNF446, ZNF584, ZNF655, ZNF891
